Source: Rummagene, which extracts columns of genes from supplementary tables. Genes are given as human symbols even where the study used another organism, and not in the table's order.

Genes (18): PROM2, ALDH1A1, SCARA3, MMP1, RAB26, ANGPTL1, COL4A6, MAL, GFPT2, TFPI, TSPYL5, FIBIN, IQANK1, IGFBP5, PRKAR2B, HOXD8, H3C10, SNAP25
Column: fmolb-07-587822.nxml--Gene_symbol; fmolb-07-587822.nxml--Variable
Caption: the ridge regression Cox model, and an integrated mRNA–miRNA–lncRNA molecular prognostic model was established (**Table 3**)  Ridge regression Cox prognostic modelALDH1A1ANGPTL1COL4A6FIBINGFPT2HIST1H3HHOXD8IGFBP5MALMMP1PRKAR2BPROM2RAB26SCARA3SNAP25TFPITSPYL5hsa-miR-141-3phsa-miR-191-5phsa-miR-192-5phsa-miR-215-5phsa-miR-3170hsa-miR-3613-5phsa-miR-592hsa-miR-7-5pDNM3OSFAM83H-AS1RP11-295G20.2.1Histologic gradeNeoplasm status

Paper: PMC7817972
